Source: Rummagene, which extracts columns of genes from supplementary tables. Genes are given as human symbols even where the study used another organism, and not in the table's order.

Genes (150): SERINC1, TGOLN2, NBR1, DDI2, RCL1, EIF5A, CREB3L3, ATOSB, MCFD2, APLP2, GPAT4, TAT, ABCC3, BFAR, YWHAE, HPN, KLF15, SIRT3, SLC25A16, ACSL1, PPARGC1B, ABCC2, MAN2B1, NDRG2, NAP1L4, SORD, AMFR, SLC39A7, ACAA2, FECH, GNAS, ALDH7A1, DGAT2, MAT2A, MAT1A, OS9, ST3GAL5, DECR2, HDGF, KLF10, GOLGA7, SLC25A51, TMEM50A, UGT1A1, STARD5, ANKRD11, AQP9, ATP1A1, MORF4L2, CPQ, USP4, RDX, SCARB1, GNL1, SERINC3, UBE2D3, RAPGEF4, PLG, MAPKAPK2, INHBE, EIF4G3, IVNS1ABP, WBP1L, FAM91A1, TMBIM6, HGS, ANGPTL4, RBM17, ABCB6, OGDH, G6PC1, HERPUD1, CHKB, PANK1, MTUS1, AHCYL1, PSAP, SLC38A3, PLLP, MAF1, TM9SF1, SLC25A13, F11R, HNF4A, FETUB, CNBP, PIGR, SLC25A47, SRSF5, ADIPOR1, SDHA, NECAP1, HACD3, ECI2, ARL6IP1, MGAM, PCK1, HMGCS2, NDRG4, FKBP5, AMMECR1L, SLC26A1, GPATCH4, POR, PHAX, ALB, NR1I2, NPC1, ALDH9A1, SH2B1, ABHD13, NRN1, SLC25A20, CYP27A1, GHR, TEX2, ABCG5, TXNDC5, GPD1, TXNIP, CIAO1, CANX, PNPLA2, EEF2, ACOX1, AHR, KLF3, CPOX, LPIN2, PRR13, AK3, GANAB, TMEM183A, MTPN, GPLD1, EIF3H, SLC16A1, JOSD1, EHD3, LAMP1, MMD, SLC37A4, BCL6, TAPBP, PPP3CA, ATRAID, SIDT2, PGM2, PDP2, IVD
Column: 13578_2021_722_MOESM4_ESM.xlsx-Txnip_positive_correlation-Official_Gene_Symbol
Caption: found to regulate the expression of their corresponding sense genes [31]. The antisense lncRNA Gm15**4**  Additional file 4. The complete list of mRNAs highly correlated with Txnip and Gm15441

Genes (528): PPT2, APLP2, GUCA1A, PRDX4, UQCC2, G3BP2, CNBD2, RPL34, ADRA1B, CPSF4L, TUBD1, PTPN22, PARP10, EEF1A2, CTBP1, ZNF692, PTGER1, PUS1, ESRRG, F12, LMOD2, BPIFA3, FBXW11, INO80B, OPA3, JCHAIN, CSNK1G2, FOXH1, RNF220, ANKZF1, IDO2, THEMIS2, SDE2, EXOSC5, CDC14B, BBS7, PRR5, AMBRA1, HOXA4, ATOX1, CAMK2B, TOR1AIP2, TRMT61A, SLC66A2, GCK, RCAN2, LSR, POMGNT1, SLC6A6, PDCD6IP, SETDB1, MYO5C, EFNA3, PTMS, COG7, GAPDH, H4C16, BCL11B, TNPO3, MARK2, GPR27, HGFAC, C1QB, PFDN4, TARS2, MED25, ALDH1L1, PHGDH, NDUFB9, SP7, ZC3H8, ROM1, RNH1, LHX6, GALNT2, BCL11A, LMNTD2, EFCAB6, SLC16A6, WBP1, TMEM234, HSD3B7, ATP5F1D, ARRB1, OSBPL3, MAP7, ATP5F1E, AQP2, SOX30, RBM42, DNMT3B, RFESD, IRS2, ST8SIA2, ERMP1, ARFGAP1, SIRT3, SPP2, TAF3, HCFC1R1, PIK3CD, ASPM, ARL2, CORIN, LY9, CACNG8, EVL, ASGR2, SLC4A2, SPP1, NKX2-2, KMT2A, MID1IP1, S100A14, NBAS, PAN3, DUSP8, RBCK1, ARHGAP44, GCHFR, CSK, MEF2C, SYT6, SERPINA12, MMS22L, ATXN7L3, ETS1, CSN1S1, LTBP1, SYCE2, PRDX2, KLRK1, RPAP2, KAT5, B3GNT8, PHF21B, CALM1, TAF6, TMEM256, METAP2, USP19, DCUN1D3, VEGFB, VGLL4, GPR176, TMEM51, GPD2, TNFRSF12A, PLEKHB1, TRAF3, SLC29A1, LTBP4, TTLL10, BLM, EVA1B, SLC27A6, FCHSD2, SLC15A4, TNFRSF4, ACSL6, RPN1, DRC7, ABCC10, PRNP, GNAI2, SACK1A, SLC8B1, TOMM40, H2AZ2, PAPPA2, BTBD6, MEF2A, PLCD4, CXXC5, DHRS7B, CAMKV, XRCC1, SKOR1, GPHN, SPHK1, ERLIN1, BOLL, AMIGO1, GFI1B, CUEDC2, ARF5, H2AC7, P2RY14, STAT1, GOLM1, LY6E, TBX10, UBE2H, PICK1, ULBP1, FNDC3A, OAZ1, CYB561D1, B4GALNT1, CDHR5, C1QTNF4, TMTC4, HRAS, ABI2, GALNT6, EML2, NLRC3, FBXL20, FANCA, DCUN1D2, PATE3, H2AC20, SKP2, TMEM176A, TMEM14C, KIRREL3, TPST2, NDUFS1, AHI1, BCL2L11, TCF3, F8, XPR1, ENDOU, CDK5R2, RBFOX2, CPNE1, DGKK, SESN3, LSM10, SLC27A5, TMEM219, PRR13, ACP5, GPM6B, FRK, RPP21, ODF2, PP2D1, COQ8B, LMTK1, PDLIM7, TSHB, HES7, KARS1, RNF14, RAMP1, MAPK10, UNC13B, FXYD1, SLC22A14, SLC39A14, TNFRSF1A, ATP6V1A, DHCR24, CMTM6, ZNF2, NKX2-8, PNPO, KLF16, ITGB4, RNF125, PANX3, PRSS53, NPRL3, CSRP3, RSPH6A, PTGS2, KNL1, JADE1, POU5F1, IGFBP7, RPS15, ODF4, HYI, BLOC1S1, ADAMTSL5, FADS1, TULP2, CHD1L, CTRC, RPL38, METTL26, DYNC1I2, HAAO, TNFAIP8, SRPX2, HEG1, CRX, ACBD5, KRTAP5-4, FBXO16, NCSTN, EP400, BCL7B, IL17RE, FOXP3, LRRN2, SLC67A1, LDB3, HFM1, USF3, ACLY, REEP1, WDR59, MRPS11, RAB3IP, FN3K, C2CD4C, TMEM35A, SZRD1, ACY1, RRP8, CASP8AP2, KLF4, RBM41, LDHA, THRSP, DNMT3L, KCTD14, SLC13A2, NGF, ELAVL4, CLVS1, PLEKHG5, PRL, FOXP4, LCLAT1, CPNE6, PRRG1, ZNF513, APEH, EMP3, SH2D2A, MASP2, NCLN, TRAFD1, SNRPD2, ZGPAT, HPS1, IFNA1, PHACTR2, GRSF1, EIF4E2, GAS7, EHBP1L1, STT3A, ARPP19, PHACTR3, CLCN7, SNCB, CD151, PARPBP, INTS9, CCSER2, HSD3B2, TNFRSF1B, GSDMA, SKA3, NDE1, ILK, PPM1L, DDX17, ETS2, ATF6B, SPMIP8, DCLK2, GAMT, THAP3, CILK1, PTK2B, CRLF2, CD300LF, ABTB3, YPEL3, FGFR1, TIMP1, ADGRL4, LCE1B, TTC38, RALGDS, SPARC, IL3RA, CYBB, GAB2, HMG20B, HRH4, FKBP8, H1-10, OVOL2, PDE4B, NUP35, APP, PDZD11, CFAP74, TRPC4AP, ETHE1, NDUFS8, FANCI, SNX11, USP53, NR6A1, KCNA1, ILF2, RIMS1, MPDU1, LPAR1, TMC2, FAM53B, SNX5, POLK, ASCC1, TTC36, ATP2A1, NEO1, PCDHGC4, SSR2, SERPINA11, HSPG2, NR3C1, KLK11, RGS5, LRRC73, SYTL3, PEX5, UBTD1, ARMCX1, DRAP1, ITM2C, STAT3, TROAP, GPX5, TMSB10, SLC25A53, MAST1, CA3, ADAM15, SHISA5, KEL, CHIT1, MRTFA, TTYH1, PATE2, BPIFC, USPL1, TYSND1, ABCC6, DLG5, SLC35H1, GLTPD2, NET1, TPCN2, SRSF11, C2CD5, KIAA1217, RBMX, CUEDC1, RCBTB2, DIS3L2, PACSIN1, ADAM7, FOXRED2, DCDC2B, MAGEB1, POFUT1, MYDGF, TREX1, MIP, CDK10, ABLIM2, CDX1, TLCD2, ARID5A, ADGRB2, NAPG, CNNM2, REXO1, ARAP1, MOAP1, IFNLR1, TCTN2, SIPA1, CATIP, ANGEL2, MPST, PKLR, EIF5A, IFFO2, LIMD1, MINK1, NR1H3, COPZ1, NYX, DPPA2, TMEM270, MRPL28, C1QTNF7, SPAG9, KRTCAP2, SPIRE1, WDR37, SEC61A1, GJB1, HOXD3, SIDT1, YIF1B, RPL19, PAK3, COMT, CNTN2, RNASEL, ASIC2, CCDC33, TCF7L2, SREBF1, USP2, PKIG, TMEM267, RARRES2, KCNJ6, MYO1C, CSTL1, UBR4, MYH4, CD44, GPX1, TAF4B, CEACAM18
Column: 13578_2021_722_MOESM4_ESM.xlsx-Gm15441_negative_correlation-Official_Gene_Symbol
Caption: found to regulate the expression of their corresponding sense genes [31]. The antisense lncRNA Gm15**4**  Additional file 4. The complete list of mRNAs highly correlated with Txnip and Gm15441

Paper: PMC8670210
